Paper: PMC12229896
Gene lists read by software from the paper's tables and supplementary files (Rummagene). Names were converted to human gene symbols, whatever the organism studied; row order is not kept.

Column: 41593_2025_1972_MOESM1_ESM.pdf-1-Protein
Genes (31): NOSIP NTN4 WBP2 THAP2 DDI1 DFFA NPM1 MYBPC2 TNFRSF25 ULBP3 ACBD4 HSPA5 EPHB3 FIBP ACVR1 MGMT CFL2 CHST15 YTHDC1 TMEM52 MAGEA3 SLMAP TMEM9 DGKB SKP1 ATP23 CYTL1 FAM171A1 LILRB5 RBM39 CLUH

Column: 41593_2025_1972_MOESM1_ESM.pdf-1-Protein_1; 41593_2025_1972_MOESM12_ESM.xlsx-2A-Protein_Name_1
Genes (33): APBB1 TPST2 FTCD TPST1 EPN1 GALNT14 MIF EDAR ING1 ANXA6 ANAPC10 ACLY HOMER2 STK3 CMPK1 NFASC CADM1 SYAP1 HAUS1 DNAJC18 ENTPD6 NTN1 SLAMF1 MCTS1 MAP2K3 NDRG3 TYRP1 SERPINE2 HSPH1 ANGPT1 EIF3B PTPRU PCDH9

Column: 41593_2025_1972_MOESM1_ESM.pdf-1-Protein_2; 41593_2025_1972_MOESM12_ESM.xlsx-2A-Protein_Name_2
Genes (33): EIF4B KREMEN1 EFNA5 C11orf68 NUCB2 NEGR1 DMKN CHMP3 NLGN3 GLT8D1 DSTN CAPN2 SBDS OTUD7B HSD17B10 GFRA1 NLGN4Y SULT1B1 TLL1 SLITRK6 TYMS PTK7 EFNA2 IGF2 CHST1 NUCB1 IVD THSD7A SHH VAPA AMIGO2 PPP2R1A ACAT2

Column: 41593_2025_1972_MOESM1_ESM.pdf-2-Symbol
Genes (8): NRG1 EFNA2 ANGPT1 FLRT1 IGF2 KREMEN1 MIF EFNA5

Column: 41593_2025_1972_MOESM4_ESM.xlsx-Apocrine_-_Classical-Gene
Genes (60): NDP EGFLAM CGREF1 GHRH C8G CPN1 INHBB FSTL3 EPHA3 STC1 CPA4 CHGA ADAM11 FGG OLFML3 SELENOF NID1 BPIFA2 F5 UTS2B FRZB PCSK1N XCL2 UCMA CETP SFRP1 CXCL14 WNT5B SFRP4 FCRL5 SERPINH1 ASAH1 ADAMTS6 SCGB2A1 IL26 CLEC4M ADGRF1 SFRP5 GNPTG SCUBE3 EDEM2 CASK NOTUM RARRES2 MFAP2 SPACA3 LYG1 GC RSPO3 PCYOX1L LY86 NTMT1 IL18 CCN1 DEFB113 AMH NOG WNT11 NPY WFDC3

Column: 41593_2025_1972_MOESM4_ESM.xlsx-Apocrine_-_Nonclassical-Gene
Genes (121): ACTN2 NAPG STK10 CNOT1 IRF6 CHP1 ATP6V1C2 GAPDH CD248 MARK3 EHD1 PEF1 EHD4 PRKCI MARS1 SPAST RAB11A PKLR CHMP1A EIF2A IMPDH2 S100P CCT7 DPYSL2 CDC42BPA HSPA9 ANPEP CHMP3 KIF3A GSTA2 GIPC2 TOLLIP CES3 BRK1 BLOC1S1 ANXA7 ATP6V1C1 IST1 CHMP2B BAG6 NDRG3 PCBP2 MTAP EIF3B HEBP1 CNN2 HNRNPK SNAP23 MVB12B YES1 CAPN2 GSTP1 PRKACA ARF3 TSG101 PTPN13 HSPD1 RPL12 SDCBP2 SCIN RAB6A BAIAP2 PGK1 UBE2D3 IMPDH1 EHD2 CAPZA1 CAPNS1 LAMTOR3 NME1 ILF3 PSMC5 PLCB1 WWP1 LIN7A ARL6 MSN INA CTDSP1 RPS19 NFKB1 RPS20 CPN1 CLIC5 RALA HGS HPGD ITGB7 TNFAIP3 SUB1 GC EXOSC3 AASDHPPT PRKCB VPS25 YBX1 ACOT12 DDAH1 RHOG AGGF1 PFN2 SNRPD2 PABPC3 RPS25 HSPB6 PLEKHA7 ATP6V1F PCYOX1L XPNPEP1 ST13 HDGFL3 MYL6 CTF1 GFRA1 CHMP1B KRT19 RAB43 EIF2S1 GOT1 SYAP1 PALS1

Column: 41593_2025_1972_MOESM4_ESM.xlsx-Vesicular_-_Classical-Gene
Genes (11): ATG5 SCGB1D2 MMP12 GDF5 AK2 CNRIP1 MESD APRT FUCA1 SOSTDC1 CCDC134

Column: 41593_2025_1972_MOESM4_ESM.xlsx-Vesicular_-_Nonclassical-Gene
Genes (25): VTA1 COPS8 AGO2 VCP SRC PDIA6 TRIP10 RPL5 DARS1 RAB21 PRDX5 AK2 HLA-E ARG1 OXSR1 MAT2B RIDA TWF2 CAND1 INSR S100A7 NHERF1 PITPNA PRDX6 ERMN

Column: 41593_2025_1972_MOESM4_ESM.xlsx-Both_-_Nonclassical-Gene
Genes (17): HDGF STK24 CACYBP RAB5A OSBPL1A AHCYL1 CAMK4 WWP2 GRHPR UBE2G1 PDCD6 EDDM3A PSME2 MOB1B PSME1 UBE2N PACSIN2

Column: 41593_2025_1972_MOESM12_ESM.xlsx-2A-Protein_Name
Genes (34): SKP1 ACVR1 CYTL1 FIBP DFFA TMEM52 WBP2 NOSIP FAM171A1 LILRB5 ATP23 MGMT ACBD4 TMEM9 MYBPC2 NTN4 YTHDC1 DDI1 CD2AP NPM1 TNFRSF25 GRIA4 CLUH SLMAP MAGEA3 PDGFA RBM39 THAP2 EPHB3 CHST15 DGKB ULBP3 HSPA5 CFL2

Column: 41593_2025_1972_MOESM19_ESM.xlsx-Ex5C-Unnamed_0; 41593_2025_1972_MOESM19_ESM.xlsx-Ex5D-Unnamed_0
Genes (20): APOH AZGP1 GSN FGG A1BG SERPING1 KNG1 APOA1 FGB F2 SERPINA1 GC APOM HRG HPX PZP SERPINC1 PLG SERPINA6 VTN
